Paper: PMC10925063
Gene lists read by software from the paper's tables and supplementary files (Rummagene). Names were converted to human gene symbols, whatever the organism studied; row order is not kept.

Column: 41467_2024_45978_MOESM4_ESM.xlsx-Figure3g-Unnamed_1; 41467_2024_45978_MOESM4_ESM.xlsx-Figure3g-Unnamed_9; 41467_2024_45978_MOESM4_ESM.xlsx-Figure3g-Unnamed_17; 41467_2024_45978_MOESM4_ESM.xlsx-Figure3g-Unnamed_26
Genes (13): MT-ATP6 MT-ATP8 MT-CO1 MT-CO2 MT-CO3 MT-CYB MT-ND1 MT-ND2 MT-ND3 MT-ND4 MT-ND4L MT-ND5 MT-ND6
